Paper: PMC8574970
Source: Rummagene, which extracts columns of genes from supplementary tables. Genes are given as human symbols even where the study used another organism, and not in the table's order.

Column: CTM2-11-e616-s002.xlsx-Sheet1-cluster
Caption: marker genes, 17 clusters (clusters 0‐16) were annotated (Figure 4A,B, Figure S1 and Table **S8**)  SUPPORTING INFORMATION  Click here for additional data file
Genes (10): C12orf57, C2, C3, C4A, C5, C6, C7, C9, PLAC8, SUPT20H

Column: CTM2-11-e616-s002.xlsx-Sheet1-marker_genes
Caption: marker genes, 17 clusters (clusters 0‐16) were annotated (Figure 4A,B, Figure S1 and Table **S8**)  SUPPORTING INFORMATION  Click here for additional data file
Genes (69): AVP, AZU1, BLVRB, CALR, CD14, CD34, CD3D, CD3E, CD63, CD69, CD79A, CDK6, CPA3, CST3, CST7, CTSG, ELANE, FCER1A, GATA2, GP9, H1-5, H4C3, HBA1, HBB, HBD, HBG2, HDC, HES1, HLA-DPA1, HOPX, HPGD, ID1, ID3, IGLL1, IKZF2, IL7R, ITGA2B, JCHAIN, KLF1, KLF2, LMO4, LSP1, LST1, LTB, LYZ, MLLT3, MPO, MS4A1, MS4A2, MSI2, MYB, PF4, PLEK, PPBP, PRKAR2B, PROM1, PRSS57, PRTN3, S100A8, S100A9, SELL, SOX4, TFRC, THBS1, TNFAIP3, TOP2A, TPSB2, VCAN, ZBTB20
